Paper: PMC8302498
Gene lists read by software from the paper's tables and supplementary files (Rummagene). Names were converted to human gene symbols, whatever the organism studied; row order is not kept.

Column: 10695_2021_Article_967.nxml--Unnamed_0
Caption: promoter and 5′-UTR sequences of all cart genes and the 5 validated co-expressed genes (ckmt**1**)  Predicted TF binding sites for potential upstream regulators of the three gene coexpression modules. PWD ID indicates positional weight matrix ID of a predicted binding site and E-values refer to matching similarity between the predicted motif sequences and the PWD IDs. The count implies on number of genes in each network containing the predicted motif sequence on their regulatory regioncart networkFOXP1AIRESP3TFCP2 (LSF)HSF1crh networkFOXO3MAFRAP1gnrh2 networkSP1ZNF219KROXc-MYC
Genes (8): AIRE, FOXO3, FOXP1, HSF1, MAF, SP1, SP3, ZNF219
